Source: Rummagene, which extracts columns of genes from supplementary tables. Genes are given as human symbols even where the study used another organism, and not in the table's order.

Genes (21): CD63, CD40, CD52, CD28, PLAUR, ICAM3, KLRD1, ITGAV, CD37, B3GAT1, NT5E, LILRA5, CD83, CD53, FAS, SLC44A1, CD59, LRP1, ENTPD1, CD55, ITGA2B
Column: 410_2020_Article_1658.nxml--Sample
Caption: We augment a series of decompression experiments from Allabar and Nowak (**2**)  Summary of experimental conditions, results, and calculationsCD66CD49CD41CD37CD74 (XCT)~ 5.3 wt%CD40CD42CD63CD39CD91CD83CD50CD73CD92CD78CD28CD59CD55CD57CD51CD52CD53~ 4.3 wt%CD87CD85~ 3.3 wt%CD94CD95

Paper: PMC7080310
